Source: Rummagene, which extracts columns of genes from supplementary tables. Genes are given as human symbols even where the study used another organism, and not in the table's order.

Genes (42): BRD2, TRIM24, TRIM28, ATAD2B, BRD7, BRD8, TRIM33, ZMYND8, PHIP, CECR2, BRPF3, KAT2B, BRDT, SMARCA2, BRWD3, BRD4, BAZ2A, ATAD2, CREBBP, BAZ2B, TRIM66, BRD9, SP110, KAT2A, KMT2A, ZMYND11, BRD1, SP100, BAZ1A, BRPF1, BRWD1, TAF1L, BAZ1B, ASH1L, TAF1, SP140L, PBRM1, SP140, BPTF, SMARCA4, EP300, BRD3
Column: v1.xml-Table_1-Name

Paper: PMC4099289
